Gene lists read by software from the paper's tables and supplementary files (Rummagene). Names were converted to human gene symbols, whatever the organism studied; row order is not kept.

Genes (10): TAB2, CAPN3, PURA, OCRL, ARID1B, WDR26, PAX3, EIF2B5, KANSL1, SLC5A6
Column: 12920_2025_Article_2293.nxml-Table_1-Gold_standard_gene

Genes (19): PDHA1, PIBF1, CHMP1A, PURA, OCRL, COL11A1, SHANK3, AR, KANSL1, EIF2B5, PAX3, SLC5A6, ALG13, APOB, ARID1B, FAM20C, TAB2, WDR26, GAA
Column: 12920_2025_Article_2293.nxml-Table_1-Simul_Consult_1_gene

Genes (10): EFTUD2, FA2H, SSR4, FBXO11, STXBP1, GRIN2B, SELENON, NR2F2, AMER1, OPHN1
Column: 12920_2025_Article_2293.nxml-Table_2-Gold_standard_gene

Genes (17): DEAF1, TPP1, KDM6B, TCF4, ETFA, PDHA1, EHMT1, FBXO11, MTMR14, CNOT1, ATN1, PIBF1, FA2H, AMER1, EFTUD2, CREBBP, SELENON
Column: 12920_2025_Article_2293.nxml-Table_2-Simul_Consult_1_gene

Paper: PMC12777253
